Paper: PMC5410061 (part 13 of 13)
Gene lists read by software from the paper's tables and supplementary files (Rummagene). Names were converted to human gene symbols, whatever the organism studied; row order is not kept.

Column: 12864_2017_3719_MOESM6_ESM.xls-Book1_Specific_genes_in_LM-Unnamed_7
Caption: Although some m**6**  data 4. Different peaks related methylated genes in muscle and adipose tissues. (XLS 2947 kb)
Genes (523): PPP1R16A CDC37L1 CAMK2D SYAP1 WAC TBC1D4 WDR13 NOSIP TNKS2 TIMM13 IGFBP6 CLIC4 ZFP36L2 MYC DIAPH1 ZNF75D CLEC3B AGPAT1 PRSS23 CACTIN NTF4 IL6ST RPL36A NUDCD3 EHD2 PRELP LAPTM4B KIAA0513 BPNT2 NABP2 CDK2AP2 GPAT4 JMJD6 SUMO3 TXNDC15 ZNF672 GALNT15 FXR2 ACSL1 PPP1CC GORASP2 MPC2 DESI2 DTNBP1 CDKN2C COA3 CBX1 STRBP CDK9 ATP1B4 PRKAG3 LMTK2 KDM5C ACTR2 MAPK14 KLF6 SUN2 CLPX SNTA1 SLC16A3 ZBTB47 PCBP4 ANO5 UBTD1 PTEN TIPARP GMPR2 ANKRD13C SRPK3 PKDCC BRD10 CD164 BBLN PPP4R3A GTF2E2 BHLHE40 SYNM S100A16 RNF14 ILK UCP3 GYS1 DR1 CDC37 APP PPP1R12B EGR1 DDX59 BAG1 PPP6R1 KLHDC2 MORF4L1 DYNLRB1 NAA50 MAN2A2 UBE3A JPH1 PSMG1 ATF3 ABHD17A MID1IP1 NELFB PANK4 NOL3 COL6A3 STARD10 FAM47E-STBD1 PARP1 FAM32A BRD4 GOLGA4 ZFAND5 RBBP7 RAD23B GADD45GIP1 FXYD1 SMIM12 SLC35F5 POLR3D MAPKAPK2 RAB9A FOXO1 PENK RNF128 EIF1AX PTCH1 SAP18 TNIP2 GYPC FAM174A MACROH2A1 HSPB3 TMUB1 PRKACA NUDT4 NUFIP2 RNPS1 ZFP36L1 TMEM259 SUDS3 ZBTB44 YWHAG MIEN1 MAPRE3 AHCYL2 NFIL3 GNG11 TMEM140 NDUFC1 PLCD4 AP2M1 ZRANB1 C2orf42 DYNLL2 DUSP10 SLC1A5 CIB1 MRPL3 CHD8 NARF P2RY1 IGFBP7 ANKHD1 FAM3C CRKL MAFF ADI1 PAFAH1B1 PIGQ DCUN1D5 ANKRD9 SLC29A1 MIF NEK7 RUSC2 SH2B2 HDGF SDF4 NFKBIA PHKG1 DCAF7 ZBTB48 HSPA2 ATXN7L3B CTNNB1 PPP6R2 INSYN1 RNASE4 RBM24 FN3K FH LRRC24 ATG4D CYSTM1 INO80C MON1A IKBKG E2F6 NPEPL1 YKT6 DET1 PRKAR1A PLPP1 DDX17 MAF1 SNX21 GHITM C1orf35 TMEM204 HSD17B8 UBALD2 RAB24 PPP2R5B FSCN2 EDF1 RILP PCCB PI16 TERF2IP ANKRD39 VKORC1L1 GNAS STX16 PKM UAP1 RAB10 MAP2K7 SCN4B MCRIP2 HLCS DCUN1D2 TMEM59 RPP38 EIF4EBP2 MYO18A RALBP1 TBCB SLC16A5 ARL2BP CPOX FKBP4 RING1 AEN SLC35A4 RPS6KB1 PAPOLA SRSF11 RAB21 IMP3 NTN4 KLC2 ATG3 COG1 PPP1R10 TPM1 PEDS1 C19orf53 TFPT LRRC8A STRIP2 CACNG1 COPS9 WNK2 CPEB3 SCN1B STK25 RNASEH2A FDX2 KLHL21 MRPL9 TRIR RALY PRMT1 EMC8 NR1H2 SPR RITA1 ETF1 MRPL55 GNB1L TEAD4 AKIRIN2 XPOT SLC43A2 PIGO RANGRF GET3 ALDH3A2 PPP1R3G YWHAH TSG101 FITM1 TMEM47 BOLA1 ANGPTL4 SDHB LACTB AUP1 ITM2B URI1 GLRX5 KIFBP CSNK1A1 HDAC2 OSR2 LATS1 SNRPD3 PCF11 YWHAQ TPST2 EPM2A SMTNL2 CLDN12 AK1 SSR1 NUS1 ZNF202 BRIX1 CDKN2D RANBP1 KCNN3 TTC9 KY UPRT MLXIP EMC4 FBXO32 GGNBP2 UQCRQ TBCD PPP1R15A AIFM1 MAP3K14 BIRC2 APLP2 AZI2 C1orf21 STIM1 LMNA NUDC VPS72 ROCK1 ARPP19 USP38 SLC44A1 IGFBP4 CCNG2 PUM1 GPC3 TEX2 DOHH POLE3 CRLS1 MRPS24 SOD2 C1QA FUNDC1 DHX32 HMGN2 CFD TUBB4B ENSA OAZ2 CAVIN3 PPP1R14B TASOR SWSAP1 HOMER2 CCDC6 LTBR ZNF768 CASZ1 PCED1A PDCD5 TSLIG3C SLC41A1 CLTB CMAS CST3 MAPK8IP3 RSPRY1 SIX1 ATG9A PEBP4 SAMD4A DNAJB9 TP53INP2 CD63 COX6A2 ANKRD40 APOE SPCS1 KCNJ8 TPM3 TMEM243 PPP1R14C SLC9D1 ZFAND6 GASK1B BMPR2 MINDY1 EMC9 TPPP3 PPP1R3F RHOQ PTPN21 UBE2J2 RBM38 CLIC5 RRAS FASTK PRPF38B DMPK HR NDUFS6 CZIB VIM PER1 ATXN7 LZTS2 PLA2G12A GRB2 AAR2 CALU USP21 KAT8 AASDH MLF2 PIGY ZNF697 MAGEH1 RPL31 LRIG1 ENG TNIP1 DLG1 FUT1 UBAP1 TOMM22 OPTN GPS2 PSMD7 PTPA ECSIT BIN1 RAB5C SMG5 AKT1S1 RPP25L LRCH4 GSK3B UBA1 HBEGF NEK9 APBA3 CACNG6 RARRES2 ARF1 SEMA6C MEMO1 CARNMT1 ZNF239 ARAF AKIRIN1 FBXL4 ANGPTL1 SNRK MRFAP1 PSMD2 PHLDA3 ARPC5 DEPTOR EGFL7 MMP14 RNASEH2C ACBD6 NFKBIB LENG8 RBM42 LONRF3 COX17 FBXO9 NAA30 LIPE RNF7 SPAG9 TGFBR2 SHISA2 DENND4B SOCS7 SNX27 MLEC CST6 FBXO31 ZNF524 DPM3 ACSM5 TNNC2 GNPTG ABHD13 MIB2 SNAP29 CNRIP1 PODXL PRDX4 PARP3 RFXAP TRMT112 G3BP2 GAMT ARPP21 SGMS2 TSC22D2 NANOS1 DNAJB2 BRMS1L RNF19B MRPL40 FOS ESRRA ENHO HIVEP2 PFN1

Column: 12864_2017_3719_MOESM6_ESM.xls-Book1_Specific_genes_in_LM-Unnamed_8
Caption: Although some m**6**  data 4. Different peaks related methylated genes in muscle and adipose tissues. (XLS 2947 kb)
Genes (594): CUTC RALY ADPRS ZNF697 SLC25A25 MPV17L2 CHLSN ART1 IMP3 CC2D1A PRPF31 HPS6 MRPL40 ZNF213 WASHC1 TRIR NTMT2 GGTA1 PCBD1 CCN1 BAP1 DAZAP1 DUSP26 KMT2E SDF2 PLAU MAPK12 CLU SELENOO CAPN1 STK25 KY VPS11 HBEGF KLF4 KDR CHST10 SUPT4H1 CHRDL1 MAF1 THOP1 CDK9 RNF122 GRWD1 HSF1 B3GAT3 UBE2J2 CCDC124 TNS2 ABI3 MEDAG OGT ATXN7L3B DHRS3 HLF FBLN5 UBALD2 SH2B1 MYOC THAP3 NKIRAS2 RAB11B OLFML3 NUDT2 SLC25A36 CAMSAP1 VWA1 TRAPPC2L SCARB1 GPS2 MOCS1 PCIF1 IGFN1 FKBP8 EPS15L1 ASB2 NOP14 TIMM44 LAMTOR2 MRPS11 RAB9A ZEB1 RILP HOMER3 BTBD2 RDX NAXD VAMP8 MKNK1 TMEM160 CHCHD5 SDF4 CILP PSEN1 RBM22 MRPS26 NTHL1 TBL1Y QRICH1 FBXO32 SLC25A38 ABCF1 SUMO3 PSME3 FNDC1 ZDHHC5 UPRT DDR1 HS6ST1 IRF1 MBD1 GNA12 COL5A1 TAGLN TRABD JOSD2 G6PC3 TOMM40 P2RY1 CCDC71 NFYC C1QTNF5 TNIP2 PRSS23 TAX1BP3 NDUFA10 NR1H3 ETS1 ARPC5L CLK2 PRKRIP1 BCL7B MRPL28 TIMM22 PPP1R12C MED27 ECSIT SERPINE1 GMPPB THBS1 IKBKG GSTZ1 MED18 SEC22C ARHGAP44 CALR FTSJ1 TRIM27 LENG8 BMP1 PPP1R3G UBE2L3 LSM7 PUS1 SHC1 SPOP PRPF19 CLK3 MTOR TUBG2 KDM4B CNOT3 RIPK2 MON1A MMP19 MAVS PIGQ CTSC RCL1 SCARA5 SLC37A1 ZFP36L2 ARHGAP1 UQCC4 RPL36A NCLN HARS1 RHOT2 ISLR SCAF1 ACAA1 MICOS13 MYC IFNGR1 KCNT1 COA3 TMEM9B NPR1 INPPL1 PSEN2 C1R ENHO MMP14 GIGYF2 VEGFB PTTG1IP TXN2 TXNL4A DPM2 ITM2C RRAGC PHLDA3 MICU1 FDPS CARM1 PDE7A TSEN34 ZFP36L1 INTS3 ATF6 RPL13 SEMA3B CHMP1A KDM6A INSIG1 BRMS1 CDC42SE1 NDUFV3 TRIM3 SMTNL2 EHD2 EIF2AK1 JAGN1 MRPL46 TP53RK SLC2A4 PEMT SRPK2 MTFR1L ZFYVE19 YPEL3 PLEKHJ1 DPP7 LARP4 TPRA1 COMMD9 ECI1 ZNF768 TAF8 NUDT14 UBE2QL1 DAXX TMEM100 CCL21 RRAS PREB TEPSIN SMPD4 BCKDK TMEM141 RNF4 DESI1 PREP RHOBTB2 CARNS1 ABHD12 FAM107A TUFM PCED1A SOCS7 NFIL3 TFEB DBNL TRAF2 MAPKAPK3 AARS2 GLT8D1 CREB3 ACVR2B FAM50A PPP2R5B RAMP1 TNIP1 UNC45A TAF11 EGFL7 TRRAP PHACTR2 MAMSTR ELMO2 SLC25A30 PLCD4 SLC16A1 FAF1 RETREG2 RAD54L BAZ1B DDX56 WDR33 RAB8A RGL2 UBTD1 GEMIN5 BCAM DPM3 TMEM259 PDE7B FBXW4 NOP2 SUPT5H ABCB8 AEBP1 F3 VCAM1 TTC4 MRPS24 CD44 ZNF526 FBXW5 RING1 SGK1 SLC60A2 NPEPL1 MCRIP2 ERLIN2 ZNHIT2 PPM1G CDC42EP1 SLC25A43 AKT2 BUD31 AVPI1 ADPRHL1 NAA10 GHR CD151 NME2 TPPP3 TMEM140 RXRB SLC25A20 TMUB1 AUP1 BSCL2 MAP2K4 MID1IP1 MRPS27 SYT12 FAM174C DYRK1B HADHA NENF SRP68 RUNX1 SPEN GPC1 GYPC MED16 SWSAP1 HYOU1 ADI1 ACADS POPDC2 KCNH2 NDUFAF3 ARRDC2 CHKB EIF4EBP1 RGS2 C1QA EDF1 PACSIN2 RANGAP1 LMF2 LRRC42 ZFAND2B CUL1 FN3K HOXC6 ZNF692 SETMAR GDF9 TBC1D20 DNMT3A PBX2 CYB5B CDIPT SSR2 NNAT AKAP13 CAMK2G APOE RAB11FIP3 APOA1 TBC1D25 LRRC20 GALNT11 CSRP1 DNAJB1 RTF2 CSNK1G2 GRHPR TBKBP1 SEMA4D C19orf53 RPS6KB2 GATD1 SCAP VPS28 MAGIX ZIC1 SLC16A3 GDE1 ARMC6 EFTUD2 SSH3 DHX34 MRFAP1 HYAL2 SLC35A4 RAPGEF1 CUL4A UBIAD1 FAM78A PHKG2 ROGDI TSPAN17 FNDC5 DTNBP1 CD99L2 ICMT ZDHHC7 MPI NTF4 MTRFR MAPT MIER2 TMED9 OGDH BACH1 MEN1 WHAMM GTF3C1 LYPLA2 PPARA SLC25A19 PRCC DENND2B SP2 KCNB1 RBM38 NXN ROBO4 BOLA1 NUP98 NR2F6 SLC8A3 AXIN1 CLDN12 TIMM13 IAH1 CCDC51 ECHDC2 LRRC14 EVI5L DRAP1 LMO4 SMIM12 CIB2 RPS19BP1 MIF COG8 GRK2 PQBP1 F11R SLX9 MIB2 SIRT3 STX5 TNK2 SAP18 ADCY2 C1QC ACTMAP CDC42BPB TPRG1L ATP2B3 ENPP1 SLC25A29 WDR45B RRBP1 CTNNA1 ATP6V0E1 RPP25L FUT1 SGMS1 GCN1 RNF157 TP53BP2 EIF6 POLR1A HPS4 ZBTB48 RALBP1 LMAN2L CABLES2 HTRA1 TRPC4AP TMEM129 PPARD KHDC4 CAPN15 GRPEL2 SH3GLB2 HSPB3 LTO1 SLC49A3 USF1 LAMTOR1 UQCC1 OGFOD1 KNOP1 EXT1 GPANK1 TMEM115 TBC1D17 TUSC2 GBP1 RCN3 BCL7C BCL3 ABHD17A FYN GOSR1 FUS VPS51 RPP38 PABPN1 CNN1 CPT1A CFAP73 CDH11 FDFT1 ANKRD9 MAMDC4 RAB24 FAM53B MRPS2 MAP2K6 DDX49 PSMD4 DERL1 SH3GL1 MIDN CAVIN3 CYBC1 FUNDC2 FOXN3 ZNF511 KLHL30 GMPR POLR2E SAC3D1 MGMT GCHFR HES1 ECHDC3 SIK3 IRAK1 FOXK2 MTMR1 MAP3K14 ZNF524 ALKBH2 ATG4A GAREM1 TRNP1 RRP7A ELOF1 TUBB4B SLC5A6 DELE1 THY1 RNASE4 FDX2 RBM4B CNOT11 HMOX2 CRTC1 TSHZ2 ENTREP1 EML1 TRNAU1AP ATP6V1F VAPB NT5M YIPF3 NCK2 TNFRSF1B TINAGL1 COLGALT1 MMP11 UCK1 BNIP3

Column: 12864_2017_3719_MOESM6_ESM.xls-Book2_Specific_genes_in_LA-Unnamed_4
Caption: Although some m**6**  data 4. Different peaks related methylated genes in muscle and adipose tissues. (XLS 2947 kb)
Genes (52): THRA TGFB3 TMEM214 IFFO1 YBX3 SOX17 OAF FASN IRX3 DCHS1 SMAD6 TRIM26 CCDC82 SLC15A3 SERBP1 JCAD CHD4 PCDH7 PTRH2 PKD2 PPARD TNC ACSS2 TCAP SMAD2 TCEAL8 ARHGAP35 PLIN4 STX4 NUAK1 ECHDC3 ZCCHC9 FBN1 ADD1 DGAT1 RILPL2 FIBIN RCE1 DNAJC21 TPM2 DTX1 CHST7 MXD4 TSHZ2 DMRT2 ANPEP MGAT3 CD248 SLC25A29 C1orf115 DENND2A MAP6

Column: 12864_2017_3719_MOESM6_ESM.xls-Book2_Specific_genes_in_LA-Unnamed_5
Caption: Although some m**6**  data 4. Different peaks related methylated genes in muscle and adipose tissues. (XLS 2947 kb)
Genes (127): CBR3 NFATC2 SYNJ2 IZUMO4 FGF2 RIPK3 USP6NL NFIB SOCS3 C5AR1 GAL3ST4 IRAG1 ZNF395 STN1 RAB11FIP4 SYNE3 LURAP1 ARHGAP32 GASK1A PTGER4 FAM180A AZGP1 RGS1 CTNS LRIG3 PCYOX1L NHSL1 STX11 ARHGEF15 CHKA DUSP3 FRMD3 CEP164 MSC BCL2L2 SMPD1 RALGPS2 RAB13 SEMA6D MARK1 IFIT2 MED19 TRIL TMEM63A VASN LRATD2 TPCN2 PLAUR PRICKLE2 ADRB1 ABCA1 SH3PXD2B SOX4 SLC37A3 FAM89A ARMC1 HOXB3 ADCY5 TOP6BL PRRT2 HRH1 FGF18 MAGI3 CNIH3 TNFAIP3 SLIT2 BMPR1A ZNF653 TUSC1 MAPKAPK2 NRP2 CHPF2 PTRH2 ICOSLG CEP120 TENM3 RIMOC1 EME2 ZNF618 HOMEZ TCEAL8 S1PR2 SOX12 ATRN PPIG TNS3 DES SMKR1 ATF3 RFLNA CCDC14 PNPLA3 SLC11A1 FAM20A FAM47E-STBD1 IL4R VIPR2 OTULINL RGS10 EPDR1 CLMB SLC16A7 TMEM53 PKD2 HDGF RIC3 CUL9 RAB20 HSPA12A ITGAL SEMA3D SOX17 KCNK5 EGR2 CES1 C1QTNF7 UCP3 ZNF512 CD248 TCAP BOC NTF3 WSCD1 PRF1 AP5Z1 SPAG7 CHST2

Column: 12864_2017_3719_MOESM6_ESM.xls-Book2_Specific_genes_in_LA-Unnamed_6
Caption: Although some m**6**  data 4. Different peaks related methylated genes in muscle and adipose tissues. (XLS 2947 kb)
Genes (356): CCDC25 CCPG1 UBXN1 HOXB3 RDX ANKRD17 SERBP1 CBR3 ZNF395 CHST2 RRP15 RBBP6 EPDR1 DUSP3 SNRNP48 ARMC1 NFATC2 AK1 SSRP1 PTRH2 DDX46 SEMA6D HSPA12A HIVEP1 NCOA5 CHKA CAMSAP2 SYNE3 PRPF6 BRD4 STX4 TENM3 LETM1 ARHGAP25 COL4A1 MARK1 GPAT4 ZNF512 TNS3 THEMIS2 ICOSLG GOLM1 ACIN1 IZUMO4 C1orf115 GAL3ST4 JCAD STX11 LUC7L3 NSRP1 TNC BMPR1A DGAT1 AEBP1 MED19 CCDC14 SOX17 ACBD3 SLC25A29 TOP1 NMT1 CTTNBP2NL BCL2L2 PPARGC1B ARHGEF15 TSPOAP1 SOX12 EGR2 ACTA1 AFDN IRX3 ZEB1 HNRNPA3 AZGP1 YBX3 SOCS3 SEMA3D CUL9 ZSWIM9 MAGI3 MYH7B BAHCC1 ATN1 INF2 FGF18 PCF11 NARS1 FLT3LG NUAK1 RFLNA GJC1 TAGAP CNOT12 NEXN DES RGS10 FAM20A PLIN4 NFIB FAM89A CBX8 SEC62 FAM114A1 PARP10 GOLGB1 CASC3 COL5A1 CLIP1 SCARF2 MSC TMEM63A FAM47E-STBD1 TUSC1 DENND2A DUSP4 SHROOM1 DNTTIP2 TCAP GOLGA4 SART3 PRF1 COL6A3 MXRA5 MYH9 TPR COL4A2 OTULINL ZNFX1 USP8 VIPR2 NHSL1 COL5A3 IGF1R HDGF TMEM214 TPM3 EZR ZNF217 DCHS1 ZNF671 RIMOC1 C1QTNF7 GAS6 U2SURP EHBP1L1 FGF2 ANKEF1 ANKHD1 UBXN4 CLTB SMPD1 NUB1 SLC37A3 ARHGAP30 LRIG3 RUSC1 EPHB6 ACSS2 RIPK3 DDX23 NALF2 TLN1 PLEKHA7 NRDC SETBP1 MAP6 TPM4 DTX1 SMAD6 DNAJC21 ZNF263 RAB13 CTNS RGS1 PPP1R9B PALM RSL1D1 CCDC57 CHRDL1 ARHGAP35 RRBP1 SNRNP27 ARSJ DNAJB4 FBN1 ANKRD11 BRD2 ITGAL SEC63 RAB20 SRRM2 NRP2 LRATD2 PLAUR SUDS3 RILPL2 FOXK2 PRRT2 LAS1L CNIH3 SMARCA2 DMRT2 TCEAL8 PARP1 DHX16 EHMT2 HUWE1 CHPF2 RAB11FIP4 MNDA MDC1 FIBIN CSGALNACT1 NOP53 ATF3 SPAG7 TAOK2 SLC38A10 ITSN1 THOC2 UACA LAMC1 FAM180A ARHGEF10 CES1 SNW1 DST OAF HNRNPM WSCD1 EIF5B RTF1 IFFO1 MYH11 FASN ABCA1 CDC42BPB EIF4G3 BAZ2A NYAP1 BCORL1 IL4R CCAR1 CLU CDC34 CHD3 DLL4 ST13 ZCCHC9 TBC1D9B C2CD2 GASK1A PLEKHA6 TGFB3 KCNK5 PTGER4 TNXB CNOT3 RALGPS2 CD248 PER3 CHD4 BOD1L1 BCL9L APOL6 LACTB TNNC2 FLNC SYNM ANKS3 SAFB2 RAI14 NCOR1 SYNPO2 CLMB SMAD2 PPARD HYOU1 LURAP1 THRA MAN1A1 FRMD3 PTMA DZIP1L ATRN GBP1 ZNF609 PLOD1 PNPLA3 ECHDC3 ACKR2 PKD2 PTPN13 TRIM26 SMKR1 HYAL1 TPM2 SLC16A7 RIN3 MSN CEP164 METAP2 SYNJ2 VIRMA SMC1A FANCE ANKRD35 MAPKAPK2 PPIG FAM13A RBM39 HSP90B1 ZNF653 PACSIN2 CCDC82 AP5Z1 APLP2 SAFB PPP1R12A LRRK1 MYO10 GOLIM4 MOGAT2 MGAT3 ODAD4 CEP120 CHD2 PRRC2C ANPEP PPP1R1B SPSB2 KIF1C UCP3 EMILIN1 IRAG1 BCAM TMEM53 TSPYL2 SLC4A1AP MXD4 SH3PXD2B FBXL19 KMT2E TPCN2 EIF3A CLMN TSHZ2 NTF3 CHST7 KNOP1 BAZ1B SUPT16H PRICKLE2 UPF3B ADD1 PNN

Column: 12864_2017_3719_MOESM6_ESM.xls-Book2_Specific_genes_in_LA-Unnamed_7
Caption: Although some m**6**  data 4. Different peaks related methylated genes in muscle and adipose tissues. (XLS 2947 kb)
Genes (43): SOX17 STX4 SMAD2 CD248 DUSP4 DGAT1 TSHZ2 RRM1 TRIM26 DTX1 SMAD6 DENND2A DCHS1 FASN ACSS2 CHD4 PPARD TCAP ADD1 PKD2 ZCCHC9 SERBP1 TPM2 NUAK1 SLC25A29 MAP6 OAF SLC15A3 PLIN4 YBX3 DZIP1L TNC ECHDC3 C1orf115 DNAJC21 RILPL2 CSGALNACT1 JCAD ANPEP DMRT2 CHST7 IRX3 FBN1

Column: 12864_2017_3719_MOESM6_ESM.xls-Book2_Specific_genes_in_LA-Unnamed_8
Caption: Although some m**6**  data 4. Different peaks related methylated genes in muscle and adipose tissues. (XLS 2947 kb)
Genes (59): RFLNA LRIG3 PEAR1 PKD2 ZNF395 LRATD2 FAM20A CD248 AHNAK PLAUR RBM25 ASPA ALG11 CES1 IL4R TMEM53 NUB1 RAB20 RIPK3 TMEM44 NFAT5 S1PR2 CBR3 PRRT2 SPO11 ENTPD1 MYH11 VIPR2 FRMD3 EGR2 EPHA2 ATF3 STN1 PEX12 DES DNAAF2 PCCB SPAG7 ICOSLG CUL9 TCAP NFIB RGS1 RAB13 MKKS SMPD1 UCP3 ARHGEF15 C1QTNF7 FGF18 ITGAL TGDS SMC1A GASK1A SLC37A3 SLIT2 ABCA1 C5AR1 ATRN

Column: 12864_2017_3719_MOESM6_ESM.xls-Book3_Dynamic_genes-Unnamed_4
Caption: Although some m**6**  data 4. Different peaks related methylated genes in muscle and adipose tissues. (XLS 2947 kb)
Genes (63): CCDC80 MAGEF1 PLIN4 TENT5C PSME3 G0S2 ADO NRDC SMARCD3 CD248 MMP2 NR3C1 PPP1R9B ARL4A SFT2D3 ZNF839 CDC42EP4 TRMT2A ARMCX3 TSC22D1 ZRANB1 KLF4 PPM1B SLAIN2 ZBTB18 IER3 AMOT MYO18A H2AX DEPP1 ANGPTL2 SRF RILPL1 MARVELD1 LEMD2 RHOB PAGR1 PSMD2 IL18BP PJA1 RAB35 ATOH8 DNAJB1 ARK2N IRS1 VASN FBXW4 IER2 C11orf68 FOXN3 SOD3 EHBP1L1 FKRP RRBP1 MSL1 WDR26 SMAD6 PXDC1 SH2B1 ZNF768 TCEAL2 MAP3K10 BRMS1

Column: 12864_2017_3719_MOESM6_ESM.xls-Book3_Dynamic_genes-Unnamed_5
Caption: Although some m**6**  data 4. Different peaks related methylated genes in muscle and adipose tissues. (XLS 2947 kb)
Genes (143): MAFK PPP1R3E FKRP WDR55 INSYN1 RGL1 LIMA1 PLK2 IRGQ MRPL14 NISCH ADAMTS15 SIAH2 ZFTRAF1 CD248 CORO2B SH3BP2 DAB2IP PLXND1 GIMAP4 DEPP1 ZNF524 SCARA3 ZBTB18 GIMAP1 RBM38 PEX14 TARBP2 FBXO32 SEMA3F N4BP3 B4GALT1 UROS FAM171A1 C2CD2 IL10RA MAML1 P3H3 ULK1 RCSD1 ABLIM1 DEAF1 NDUFS6 INKA2 SOD3 ZFP64 ZNF768 SLC41A3 IER3 EHD4 OLFML1 DOHH PAGR1 TENT5B NIBAN1 UBE3B TBC1D10B GUCD1 CLIC5 TACC2 NPLOC4 HLX ZNF438 COG4 ZBTB47 TESK1 IGFBP5 C19orf47 PPP1R3G CCDC9B WDR4 LRRC32 RIN3 MARVELD1 JADE2 LIFR KLHL29 TAL1 ORAI1 SRF NXN TOR1B ESRRA FBXO31 ZNF598 MLXIP PPP1R3D IFIT5 ZDHHC12 ANKRD39 GGA3 RAPGEF1 SIX2 PDZRN3 MED9 TENT5C PTH1R PDE4B RNF157 SFT2D3 ARL4A CD83 C7orf25 H2AX ANKRD27 EBP DLL4 KIAA0513 IRS1 ARHGAP25 ZNF202 LARP4B MUL1 TIAM2 PLEKHO2 SZRD1 TCEAL2 OTUD4 IKBKG SLC16A5 PRRX2 RHOB C11orf68 MAGI1 ICOSLG ZNF205 TLNRD1 GIMAP6 CDC42EP4 UBALD1 ETS2 EHBP1L1 CBX4 TFE3 CHST3 KAT6B GNA12 G0S2 ADO BLOC1S4 IER2 ICAM1 MTMR1

Column: 12864_2017_3719_MOESM6_ESM.xls-Book3_Dynamic_genes-Unnamed_6
Caption: Although some m**6**  data 4. Different peaks related methylated genes in muscle and adipose tissues. (XLS 2947 kb)
Genes (237): SMAD6 ARMCX3 SZRD1 INSYN1 NDUFS6 ZNF598 ICAM1 KMT2D ANKRD39 MAGEF1 TRMT2A UBFD1 OTUD4 TPM1 MYH9 BRMS1 ARL4A IFIT5 RAB35 KIAA0513 N4BP3 LRRC32 PLEKHM2 PRRX2 ZNF202 NRDC TIAM2 SIK3 CNP RGL1 POLR3E FAM171A1 B4GALT1 ZDHHC12 IL10RA NID2 CD248 GOLM1 MAML1 COG4 EBP ZNF438 UROS PPM1B OLFML3 AMOT ZNF79 PAGR1 ENTR1 LIMA1 TAL1 MAP3K10 ADAMTS15 C19orf47 RHOB ZNF768 RILPL1 THAP7 CEP170B PJA1 MAFK INKA2 PPL FYCO1 GIMAP6 SRF PLK2 IL18BP PLXND1 EGLN1 TMEM52 PPP1R9B ORAI1 ZRANB1 PLEKHO2 TCEAL2 ARK2N SLAIN2 FBXO32 TLNRD1 IER3 SLC38A10 C2CD2 NIBAN1 UBE3B ANGPTL2 LARP4B AP5Z1 PDE4B COL6A1 SIX2 ZFP64 BCL9L FKRP IGFBP5 MED9 RCSD1 RRBP1 ADO LEMD2 OLFML1 TENT5C SEMA3F FAT1 CIPC MSN SIAH2 VASN CCDC9B SMARCD3 ULK1 SOD3 CIITA KIF13B RNF157 MUL1 TPM4 TESK1 ZBTB18 MLXIP MTMR1 EHD4 TENT5A PSMD2 DLL4 GIMAP4 G0S2 ZNF205 COL6A3 ANKRD27 ENAH PPP1R3D CDC42EP4 NPLOC4 CDC42BPB IKBKG IRGQ DCHS1 FBXW4 ETS2 HS6ST1 TENT5B SH2B1 GUCD1 ATOH8 ATXN7 ZNF662 CD83 SYBU H2AX TSC22D1 CBX4 AKAP12 ARHGAP25 MAST2 HLX C7orf25 GIMAP1 KLHL29 FBXO31 PLIN4 DAB2IP P3H3 MXRA5 NR3C1 RAPGEF1 MACF1 PRKCSH GNA12 CLIC5 WDR55 FOXN3 MAZ PTH1R UBALD1 ZBTB47 ABLIM1 TARBP2 ZFTRAF1 MRPL14 RGS3 BLOC1S4 AMOTL1 PEX14 NISCH ZNF839 TACC2 ESRRA JCAD MARVELD1 MTERF4 DOHH KLF4 SYNRG CHD3 EHBP1L1 DNAJB1 TBC1D10B TNC FHOD3 NUFIP2 MSL1 MAGI1 YTHDF2 CORO2B DEAF1 PPP1R3E GGA3 SH3BP2 CHST3 LIFR VWF SVIL PACSIN2 SLC41A3 C11orf68 CNOT12 MTCL2 PXDC1 SCARA3 TOR1B CCDC80 MMP2 EMILIN2 WDR26 AEBP1 CALD1 IRX3 ICOSLG TFE3 AKAP8L IER2 JADE2 SLC16A5 DEPP1 PSME3 SFT2D3

Column: 12864_2017_3719_MOESM6_ESM.xls-Book3_Dynamic_genes-Unnamed_7
Caption: Although some m**6**  data 4. Different peaks related methylated genes in muscle and adipose tissues. (XLS 2947 kb)
Genes (46): PSME3 HS6ST1 MMP2 SOD3 DNAJB1 EHBP1L1 CD248 NR3C1 PPP1R9B BRMS1 IL18BP TRMT2A G0S2 CDC42EP4 MAP3K10 TCEAL2 SRRM2 RAB35 ZNF839 PXDC1 PAGR1 MYO18A ARMCX3 ZRANB1 FOXN3 PSMD2 S100A16 TENT5C BCL9L C11orf68 NRDC SLAIN2 MSL1 SH2B1 CCDC80 PLIN4 ARK2N ANGPTL2 WDR26 DCUN1D2 FBXW4 ATOH8 RHOB SMAD6 IER3 AMOT

Column: 12864_2017_3719_MOESM6_ESM.xls-Book3_Dynamic_genes-Unnamed_8
Caption: Although some m**6**  data 4. Different peaks related methylated genes in muscle and adipose tissues. (XLS 2947 kb)
Genes (66): PRRX2 SH3BP2 G0S2 ZNF524 DOHH ULK1 CDC42EP4 PLK2 TARBP2 ABCF1 PAGR1 CBX4 LIMK2 C11orf68 GIMAP6 NIBAN1 UBALD1 DEAF1 NDUFS6 ANKRD39 SOD3 HLX MTMR1 PLXND1 PEX14 ICAM1 ZFP64 CD248 TMEM53 IKBKG COG4 IER3 FBXO32 SEMA3F ZNF598 MUL1 TFE3 RIN3 MLXIP UROS MAP3K14 ARL4A ZNF768 RHOB MRPL14 LDOC1 TENT5B EBP WDR4 GUCD1 TACC2 RNF157 CLIC5 PTH1R ABLIM1 P3H3 PDE4B TBC1D10B CD72 C19orf47 LRRC32 INSYN1 IGFBP5 ETS2 CD83 TSC22D1

Column: 12864_2017_3719_MOESM6_ESM.xls-Book4_Region_different_genes-Supplementary_Data_4_Difference_genes_of_peak_in_difference_gene_regiones_between_LM_and_LA
Caption: Although some m**6**  data 4. Different peaks related methylated genes in muscle and adipose tissues. (XLS 2947 kb)
Genes (135): DNAAF2 RTF1 MYH9 DICER1 AMOT GOLIM4 CCDC51 PDIA4 PCCB RBBP6 OGA THAP7 INKA2 MAP4K4 POFUT4 ZSWIM8 GBP1 TRIM41 BAZ1B TBX2 AEBP1 CIC LACTB SH2B1 LAS1L NUFIP2 MAST2 AXIN1 GRB2 MYBBP1A EXTL3 ATXN7 ACP2 DYNLL2 MXRA5 AK1 LRRC14 BCL9L ZNF205 PBXIP1 MACF1 MAZ CNP ZNF839 SUDS3 PPM1G ARK2N ASXL2 FAM13A COL5A1 EP300 DAXX MEX3D VWA1 CSRNP1 WDR33 NOP53 IQSEC1 NCOA5 CHRDL1 KNOP1 ZEB1 MAGEF1 OGFRL1 RDX RFFL SUSD6 FAT1 NUMA1 CTR9 NDUFV3 PKD1 OLFML3 S100A16 APLP2 EIF3A IRGQ CANT1 ASXL1 RING1 RAPGEF2 TNNC2 ALDH5A1 INKA1 BAG5 PUS1 CCDC88C TERF2 AFDN DENND2B ABCF1 ARGLU1 PACSIN2 ANKHD1 ZIC1 KLF6 TENT5C CLTB ATN1 KDM2A CDC42BPB MON1B TPM4 BCAM GOLGA4 PHLDA3 LRP10 GARRE1 RAB3GAP1 EDF1 TPM3 COG1 SRRT MKKS MAP3K14 HMOX2 LEMD2 GIGYF2 ZRANB1 BSDC1 SGMS1 MIDN SCAF1 RALBP1 CIPC PARP1 BRD4 RNF6 MLLT1 AKAP8L POLR1B MTMR3 PTGFRN CCDC8 MAML1
